Source: Rummagene, which extracts columns of genes from supplementary tables. Genes are given as human symbols even where the study used another organism, and not in the table's order.

Genes (27): ATP5ME, BBX, BECN1, BTF3L4, CCDC184, CHCHD7, COL6A3, DHFR, FASN, GNG3, IP6K2, LOC102724023, LOC102724159, LRP12, LRRC37A2, NAA20, NHLRC3, NPIPB15, PKIA, PNMA8B, PNN, PSD, PTBP1, PURG, SRSF11, UBR5, YWHAG
Column: 13059_2023_2959_MOESM3_ESM.xlsx-TableS2-trans_gene
Caption: gene (trans-eQTL, see the “Methods” section). At a 10% FDR significance threshold, we detected **3**  Additional file 3: Table S2. Causal forward and reactive mediation results for cis/trans eQTL colocalizations

Genes (24): ADH4, ARL16, ARL17A, COG4, CTSK, FAHD1, FAM153A, GATD3, KANSL1, KLHL25, LRRC37A, LUC7L3, MAP2K7, OSBP2, PARVG, PDCD6, PWP2, RAB6B, RBM6, RNF6, RPS27A, TTLL12, XPO1, ZNF132
Column: 13059_2023_2959_MOESM3_ESM.xlsx-TableS2-cis_gene; 13059_2023_2959_MOESM3_ESM.xlsx-TableS2-cis_symbol

Genes (25): ATP5ME, BBX, BECN1, BTF3L4, CCDC184, CHCHD7, COL6A3, DHFR, FASN, GNG3, IP6K2, LRP12, LRRC37A2, NAA20, NHLRC3, NPIPB15, PKIA, PNMA8B, PNN, PSD, PTBP1, PURG, SRSF11, UBR5, YWHAG
Column: 13059_2023_2959_MOESM3_ESM.xlsx-TableS2-trans_symbol

Genes (264): ABCC9, ABCD4, ABHD12, ACCS, ACER3, ACSS1, ACSS3, ACVR2A, ADH4, ADH5, AHR, AJAP1, ALDH1L1, ALG1L2, ANAPC13, ANKRD18A, ANKRD36B, APMAP, ARHGAP29, ARL8A, ATIC, ATP1B1, ATP6V0E2, ATXN1, BAALC, BBOX1, CALB1, CARNMT1, CCDC163, CCDC175, CCKAR, CD200, CD82, CDH4, CDIP1, CDK11B, CENPK, CENPW, CERS6, CFAP251, CHL1, CHN1, CHST9, CLDN12, CLMB, CNKSR3, CNTN4, CNTNAP3, COG6, CORO7, CTBS, CYB5A, CYP4V2, DBX2, DDX11, DDX60L, DHRS4, DHRS4L2, DIRAS3, DNAH11, DNAH7, DNAJC12, DNAJC15, DNAJC8, DNASE2, DSCAM, DZIP1L, EPDR1, EPHX4, ESRRB, EXOSC7, FAH, FAM171B, FAM194C, FAM221A, FAM43A, FGF1, FOXD4L1, FOXP1, FUT9, GAB2, GGCT, GINS1, GLG1, GLIPR1L2, GNG12, GPATCH2L, GPC1, GPR12, GPR135, GPR180, GPR37L1, GRIK4, GRIN2A, GSTM3, HDGFL3, HEBP2, HELB, HLA-A, HLA-C, HLA-F, HYCC1, IAH1, IFIT5, IL17RD, INPP4B, IPO8, IRAG1, ITPRIP, JAM2, KCNK10, KCNMB1, KCNN3, KLF15, KTN1, LACTB, LGALS1, LGI2, LHFPL6, LIN7A, LIX1, LMCD1, LONRF1, LRFN5, LRIG1, LRRC23, LRRC37A, LRRC37A2, LRRCC1, MAPT, MASTL, METAP1, MGST1, MICA, MICB, MRPL39, MTA3, MTUS1, MYOM2, MZT2A, NAAA, NANOS1, NAPRT, NBEA, NBPF3, NDUFS5, NECTIN3, NKAIN3, NMRAL1, NPIPB9, NPR2, NPY1R, NRBF2, NRCAM, NUDT14, NWD2, OR2L2, OSBP, OVCH1, OVGP1, PCP4, PDCD1LG2, PDK4, PDZRN3, PGAP1, PGM2, PIGB, PLEKHA1, PLK2, PNMA8A, POLE4, POLI, PPIC, PRKCE, PROCA1, PRR16, PSCA, PSMD5, PSTPIP2, PTGR1, PTPRM, PYGB, PYROXD2, QPRT, RAB27B, RCAN1, RIPOR2, RIPPLY2, RMDN1, RNASEL, RND2, RNF19A, RTP5, RWDD2B, S100A13, SAXO2, SCN1A, SERINC5, SETD6, SETD9, SGIP1, SHTN1, SLC22A23, SLC26A7, SLC35E2B, SLC36A1, SMC5, SNCAIP, SNX16, SORBS2, SORCS1, SPINK2, SPSB2, ST6GAL1, STAT4, STEAP2, STK31, STX3, SYN3, TAF1C, TAFA1, TFAP2A, THBS2, THNSL2, THY1, TMTC1, TNN, TRAF3, TRIM22, TRIM24, TRIM45, TRIOBP, TRMT9B, TSPYL5, TTC23, UBE3B, UCP2, UFSP2, ULBP3, UPP1, VAT1, WASF3, WDR6, WDR86, WDR91, WDSUB1, XKR9, XXYLT1, ZDHHC3, ZFP30, ZNF215, ZNF334, ZNF391, ZNF483, ZNF492, ZNF493, ZNF503, ZNF525, ZNF568, ZNF793, ZNF808, ZNF98, ZNRF2, ZSCAN12
Column: 13059_2023_2959_MOESM2_ESM.xlsx-Forward-gene; 13059_2023_2959_MOESM2_ESM.xlsx-Forward-symbol
Caption: progenitors and neurons supported by the causal forward model (posterior probability > 0.50; Fig. **2**)  Additional file 2: Table S1. Causal forward and reactive mediation results for ca/eQTL colocalizations, and replicated data with ROSMAP/xQTL study

Genes (12): DNAJC15, FAM221A, LRRC37A, LRRC37A2, MTUS1, NMRAL1, PGM2, RWDD2B, S100A13, ST6GAL1, THNSL2, ZNF493
Column: 13059_2023_2959_MOESM2_ESM.xlsx-Replication_ROSMAP-gene; 13059_2023_2959_MOESM2_ESM.xlsx-Replication_ROSMAP-symbol

Paper: PMC10230710
